Paper: PMC12873460
Source: Rummagene, which extracts columns of genes from supplementary tables. Genes are given as human symbols even where the study used another organism, and not in the table's order.

Column: TPJ-125-0-s002.xlsx-Table_S4-Unnamed_1
Genes (8): C3 C5 PAX3 C6 C2 MITF SOX10 C4A
